Paper: PMC2730602
Source: Rummagene, which extracts columns of genes from supplementary tables. Genes are given as human symbols even where the study used another organism, and not in the table's order.

Column: v1.xml-Table_1-Antibody
Genes (7): FOXO3, ALDH1L1, RANBP9, ABI1, CELF2, SERPINA5, IFNGR1
